Paper: PMC5654054
Gene lists read by software from the paper's tables and supplementary files (Rummagene). Names were converted to human gene symbols, whatever the organism studied; row order is not kept.

Column: 12935_2017_467_MOESM2_ESM.xlsx-Supplementaly_Table_2-Additional_file_2; 12935_2017_467_MOESM2_ESM.xlsx-Sheet1-Gene
Caption: to try to identify potential driver genes that alter protein function in HCC1 and HCC**2**  Additional file 2. The number of point mutations in 300 liver cancers and the function of 13 novel mutated genes
Genes (13): ALKBH3, BRD10, CSMD1, CYP2R1, INTS12, ITGB8, LRTM3, MKI67, OSCP1, PCDH18, PER1, TECTA, TRIP4

Column: 12935_2017_467_MOESM1_ESM.xlsx-Supplementary_Table_1-Additional_File_1
Caption: We performed whole exome analysis on the sorted EpCAM+ CSCs and EpCAM− non-CSCs in HCC**1**  Additional file 1. Validated nonsynonymous somatic mutations
Genes (56): ADGRL3, ALB, ALKBH3, ANKRD50, APOBEC3G, AR, ARID1A, ARID2, BAHCC1, BRD10, CBFA2T3, CD248, CDKN1B, CDKN2A, CFAP92, CNOT1, COL22A1, CSMD1, CYP24A1, CYP2R1, DLD, DNASE1L3, FAM227B, GGT6, GON4L, GPAM, H2BC12, INTS12, IPO8, ITGB8, LGMN, LRTM3, MKI67, MOV10, NTRK3, OR5D16, OSCP1, PABPC1L, PCDH18, PDPK1, PENK, PER1, PSCA, RBM5, SBNO2, SCN4A, SOX2, TECTA, TLR5, TOP2B, TP53, TRIP4, USP45, WNT2, ZNF366, ZNF574
